Paper: PMC12749614
Source: Rummagene, which extracts columns of genes from supplementary tables. Genes are given as human symbols even where the study used another organism, and not in the table's order.

Column: 41467_2025_66485_MOESM3_ESM.xlsx-Supplementary_Data_1-Unnamed_1
Genes (67): MGP COLEC12 CHRDL1 LSP1 ADH1B EFEMP1 DPT GPNMB MFAP5 SELENOP FBLN1 OGN PLA2G2A CCN5 TNNT3 NOVA1 IGFBP6 FSTL1 RARRES1 IGFBP4 MFAP4 CLU GSN TXNIP SFRP1 IGF2 KLF4 PDGFRL CFD TGFBR3 ABI3BP C3 GPX3 PCOLCE2 CXCL12 FBLN2 GPC3 SRPX CFH PLTP PROCR ABCA8 CCDC80 C1S C1R SVEP1 APOD LRP1 CXCL14 PRG4 ITM2A MGST1 IGF1 ELN PTGIS FBLN5 DCN S100A10 MMP2 PDGFRA TNXB PODN FGF7 SCARA5 SOD2 ZFP36L2 PI16

Column: 41467_2025_66485_MOESM3_ESM.xlsx-Supplementary_Data_1-Unnamed_2
Genes (38): ASPN MXRA5 COL11A1 INHBA COL8A1 GJB2 LRRC15 COL1A2 POSTN HTRA1 SFRP2 THBS2 COL5A1 COMP FAP NBL1 MFAP2 CTHRC1 RARRES2 VCAN LUM SDC1 COL5A2 AEBP1 ITGBL1 FN1 SPARC COL1A1 LOXL1 COL10A1 GALNT1 COL12A1 MMP11 SULF1 CDH11 CCN2 COL3A1 COL6A3

Column: 41467_2025_66485_MOESM3_ESM.xlsx-Supplementary_Data_1-Unnamed_3
Genes (18): IFIT3 IFIT2 LY6K BEST1 RPL34 MPZ CLEC10A F13A1 C4B IFI44L IFI27L2 UBE2L6 SPIC HP DHX58 TMEM140 EFEMP1 REG1A

Column: 41467_2025_66485_MOESM3_ESM.xlsx-Supplementary_Data_1-Unnamed_4
Genes (17): HAVCR2 GZMH PTMS HLA-DRA NKG7 HLA-DPB1 PRF1 HLA-DPA1 LYST HLA-DRB1 GZMK CXCL13 GZMB CD8A HLA-DQA1 CRTAM LAG3

Column: 41467_2025_66485_MOESM3_ESM.xlsx-Supplementary_Data_1-Unnamed_7
Genes (197): CD244 CD99 LAG3 PLSCR1 TCF19 TOP2A GZMA CDC6 CDKN2C EMP3 PRC1 E2F8 PRIM2 MYO1F FGL2 CA2 ELL2 NCAPH CDCA8 NRP1 RAD51 PCNA MKI67 PLK4 GZMB TYMS CCL4 GLRX LGALS3 NPPA CRMP1 RFC5 ANXA2 GALNT3 CYFIP1 TXN CDCA3 UBL3 NUDT4 CDKN3 DOCK5 KIF22 BIRC5 ROM1 VCL BRCA1 PGAM1 TBL2 NUSAP1 AURKB RHD MAPRE2 SNX10 LIG1 H2AX TKTL1 S100A10 TTK CHAF1A CDC25C FASLG KRTCAP2 CKS1B SKAP2 GZMM IFITM3 TK1 STMN1 ASF1B MAD2L1 RAB11A FCER1G NEK2 CHEK1 C6orf89 BMP2K F2RL3 BUB1 MCM10 GZMK RNASEH2B GNPDA1 TMEM37 SYPL1 MAPK6 CISH H1-2 SOCS2 CASP3 S100A6 CKS2 CCNB2 LITAF EEA1 CARHSP1 CDK1 ATP5IF1 CD48 KIF2C CCNF MDFIC STARD10 ARHGAP21 AURKA ADAM8 LGALS1 PLD4 ANLN SERPINB6 TACC3 REEP5 ODC1 SERINC3 ITGAX MT1E C3 CA1 KLRK1 UNC119 PLP2 CCR5 MTM1 ERRFI1 IFNG GNG10 MT2A INCENP LYN KLRG1 DTL CDCA5 IRF4 SH3BGRL KIF20A UBE2T SCPEP1 CMC2 GCAT CCNA2 RHOQ KIFC1 ECT2 EMP1 GMNN MTMR9 POLA1 BHLHE40 H2AZ1 EZH2 PCLAF PRDX4 LPIN1 KIF4A CDC45 CISD1 PDCD1 MS4A1 MCM5 PERP TNFRSF9 NAPSA CAPG SERPINB9 CCR2 IFI30 IRF8 DLGAP5 EFHD2 DSTN ASPM GEM H1-0 PRF1 ANXA1 PRIM1 CAPN2 PLIN2 PRDM1 TMEM14C TPI1 S100A4 CDK2AP1 CENPA HOPX JCHAIN KIF11 DHFR MYADM ACOT7 FHL2 BCL2A1 MIS18BP1 ANXA4 ITGB1 RRM1 BATF3 HPF1

Column: 41467_2025_66485_MOESM3_ESM.xlsx-Supplementary_Data_1-Unnamed_12
Genes (8): CXCL9 CXCL11 CCL5 CCL3 CCL22 CCL4 CXCL10 CCL17
